Paper: PMC7590966
Gene lists read by software from the paper's tables and supplementary files (Rummagene). Names were converted to human gene symbols, whatever the organism studied; row order is not kept.

Column: NIHMS1599204-supplement-1599204_SourceData_Fig1.xlsx-Fig1c-Unnamed_4
Genes (13): AAK1 AGTPBP1 GLT1D1 GOT1 ITGB5 KLF11 MARCHF4 MGMT PLCB4 POLR3GL RASA3 STXBP4 TXNIP

Column: NIHMS1599204-supplement-1599204_SourceData_ExtData_Fig9.xlsx-ED9-Unnamed_2
Genes (14): C1orf216 DPM3 GART ITSN1 MTX1 PBXIP1 PSMB2 PTPRC QTGAL RAD51C SSU72 SUPT4H1 TMEM50B ZMYM4

Column: NIHMS1599204-supplement-1599204_SourceData_Fig3.xlsx-Fig_3e-List_of_Gene_Symbols_identified_using_pipeline_shown_in_Fig_3e_n_224
Genes (154): ABCA3 ABCF1 AHCYL1 ALDOC ALKBH2 ANKRD34A ANKRD35 APAF1 ARL5C ASB7 ATF7IP ATP6V1G2 ATP6V1G3 BLTP3B BRD7 BRICD5 C12orf60 C9orf50 CCDC57 CCT7 CDC16 CELF3 CEP72 CFAP54 CGN CIMAP1B CLCN6 CNEP1R1 CORO1C CREG2 CYLD DAO DCUN1D2 DNASE1L2 E4F1 ECI1 EHMT2 ELK3 EPRS1 FASN FBXO2 FBXO44 FBXO47 FBXO6 FH FNDC11 FOXK2 FYRD1 GDF9 GET4 GMCL1 GNAI3 GNB1 GPR61 GPSM3 H2AJ HAL HEATR3 HLA-DMA HLA-DOA HLA-F IKBIP IL18R1 IL1R1 IL33R INO80B INSIG1 IRF1 ITGA10 ITGB5 KCNE2 LASP1 LBX2 LINS1 LIX1L LMTK2 LRRK1 LTA4H LY6G6F LYPLAL1 MAP4K4 METRNL MFN2 MLST8 MOB1A MRPL12 MRPL36 MRPL53 MTHFD2 MTHFR MTOR NCAPH2 NDUFS6 NEK7 NFKBIL1 NKD1 NOTCH4 NTMT1 PBX2 PDE4DIP PDE6H PEX11B PGP PIAS3 PLBD1 POLR3C POLR3GL PPP1R1B PRADC1 PTPRC RAB3GAP2 RBM8A RIIAD1 RNF115 RNF43 RNPS1 RPL23 SCO2 SELPLG SEPTIN9 SHROOM1 SIAE SLC15A4 SLC25A10 SLC25A3 SLC44A4 SLC9D1 SMIM11 SNRPF SNX20 SNX27 SPA17 SRMS SRP19 SSH1 STAC2 STT3B SUPT4H1 TENT4B THOC1 TM2D3 TMPO TMPRSS6 TNFRSF1B TRIM39 TRIM39-RPP21 TRIM56 TUFT1 TXNIP TYMP UNG UQCRQ WBP11 ZCCHC10

Column: NIHMS1599204-supplement-1599204_SourceData_ExtData_Fig4.xlsx-ED4a-Unnamed_3
Genes (121): AAK1 AASS ACRBP ADCY7 AGTPBP1 AGTRAP AMPD2 ANKS3 AP1B1 ARID5B ATF6B BMF C1orf21 CACNB1 CASP5 CDK17 CHD3 CHLSN CHSY1 CLUH CORO7 CTIF CUX1 CWC25 DAZAP1 DLC1 DOLK DQX1 DYNC1I1 EDC3 EPB41L2 EXOC3 FLAD1 GLI3 GOT1 GRIK4 HK1 HLA-DQB1 IL2RB IL34 INPP4A ISCU ITGB4 ITGB5 KIF19 KLC2 KLF11 KLHDC4 LAS1L LMNB2 LRP1 LYPLA2 MAFG MAGI1 MBNL2 MDN1 MEF2D METTL21A MGMT MICALL1 MRM3 MSANTD2 NBPF10 NBPF19 NBPF20 NCAM1 NCOR2 NMT2 NOP53 NOTCH1 NSMF OR4F15 PFKFB3 PHAF1 PHRF1 PIBF1 PLCB4 POLR3GL PRKD1 PRPF8 PSMB2 PTPRC PTPRN2 QTGAL RAB8B RASA3 RFX8 RGS12 RMDN1 RORC SBF1 SCNN1A SETD2 SFRP5 SIRT7 SKIC3 SLC6A6 SRRT STARD9 STXBP4 SYNM TBC1D24 TECPR1 TFF1 TGFB2 TGFBR2 TLNRD1 TM9SF2 TNRC6C TPST1 TRAF3IP3 TSLP TSPOAP1 TTC7B TUFT1 TXNIP UBE2E2 UCKL1 WDPCP ZCCHC14 ZNF608

Column: NIHMS1599204-supplement-1599204_SourceData_Fig4.xlsx-Fig4a-2e_monocyte-Unnamed_4
Genes (20): ANKS3 CHLSN CHSY1 DAZAP1 DQX1 EXOC3 HLA-DQB1 LYPLA2 MGMT NMNAT2 NSMF PFKFB3 PHRF1 SBF1 SLC6A6 TBC1D24 TECPR1 TSPOAP1 TXNIP ZCCHC14

Column: NIHMS1599204-supplement-1599204_SourceData_Fig4.xlsx-Fig4a-2e_monocyte-Unnamed_7
Genes (21): BRD7 CHLSN CHSY1 DENND6B EXOC3 FAM174C FBXO31 GALE HLA-DQB1 LAMC1 LOXL3 MGMT MIDN NSMF PFKFB3 ROGDI SEPTIN4 TECPR1 TMEM43 TSPAN4 TXNIP

Column: NIHMS1599204-supplement-1599204_SourceData_Fig4.xlsx-Fig4a-4e_CD4_cell-Unnamed_3
Genes (13): CHLSN DQX1 FLAD1 HLA-DQB1 NADK NSMF PFKFB3 PHRF1 PSMB2 PTPRC QTGAL TECPR1 TSPOAP1

Column: NIHMS1599204-supplement-1599204_SourceData_Fig4.xlsx-Fig4a-4e_CD4_cell-Unnamed_7
Genes (15): BRI3 C1orf216 CD151 GPER1 HLA-DQB1 ITSN1 NOD2 NSMF PBXIP1 PFKFB3 PTPRC QTGAL SEMA4F SSU72 SUPT4H1

Column: nihms-1599204.nxml--Gene_Symbol
Caption: CpGs associated with mean-DCCT HbA1c (HbA1c-assoc CpGs) (23 positively-associated [pos-assoc] and 20 negatively-associated [neg-assoc], **Table 1**)  CpGs where DNAme was associated with mean-DCCT HbA1c1 at FDR < 5% (ordered by p-value)TXNIPDQX1LINC00649SIRT7; MAFGPFKFB3C7orf50GRIK4EDC3SETD2ZCCHC14GLI3TECPR1LOC100128276; GLT1D1ANKS3CACNB1DAZAP1MDN1PHRF1NCOR2TSLPCHD3LOC101927964ISCUCWC25LAS1LKLC2AGTPBP1TTC7BNSMFLENEP; FLAD1NMNAT2
Genes (26): AGTPBP1 ANKS3 CACNB1 CHD3 CHLSN CWC25 DAZAP1 DQX1 EDC3 GLI3 GRIK4 ISCU KLC2 LAS1L MDN1 NCOR2 NMNAT2 NSMF PFKFB3 PHRF1 SETD2 TECPR1 TSLP TTC7B TXNIP ZCCHC14

Column: NIHMS1599204-supplement-1599204_SourceData_ExtData_Fig7.xlsx-monocyte-Unnamed_2
Genes (27): ADCY7 BRD7 BRI3 CHLSN GPER1 HK2 HLA-DMA HLA-DPB1 HLA-DQB1 HLA-DRB1 HLA-DRB5 LOXL3 NOD2 NOXA1 NSMF PBX2 PFKFB3 PNPLA7 PRKCQ RBM17 SNX20 TECPR1 TSPAN4 TTC31 TUBB4B WDR54 ZFAND2A

Column: NIHMS1599204-supplement-1599204_SourceData_ExtData_Fig7.xlsx-CD4_cell-Unnamed_2
Genes (30): BOLA3 BRI3 CD151 FBH1 GPER1 HK2 HLA-DOA HLA-DPB1 HLA-DQB1 HLA-DRB1 HLA-DRB5 LRRC56 NOD2 NSMF PBX2 PFKFB3 PNPLA7 POLE4 PRKAR1B PSMB8 PSMB9 RBM17 RNF5 SEMA4F SLC25A22 SNX20 SUN1 TAP1 TECPR1 WDR54

Column: NIHMS1599204-supplement-1599204_SourceData_ExtData_Fig8.xlsx-ED8-Unnamed_2
Genes (33): AMDHD2 ARID3A ARPC5 ATP5F1D BRD9 CHSY1 DAZAP1 DENND6B E2F2 ECI1 EXOC3 FAM174C FBXO31 GALE HMGCL LAMC1 LYPLA2 MAP1LC3B MGMT MGRN1 MIDN MTMR4 POLR3C POLR3GL REXO1 RGL1 ROGDI RPS15 SBNO2 TMEM43 TXNIP XPC ZCCHC14

Column: NIHMS1599204-supplement-1599204_Supp_Tab.xls-Supplementary_Table_7-Unnamed_1
Caption: (MAFG, GLI3, NCOR2), metabolism (PFKFB3, NMNAT2), inflammation (NCOR2, TSLP), and ribosome biogenesis (MDN1, LAS1L) (**Supplementary Table 7**)
Genes (15): ANKS3 CHD3 DQX1 FLAD1 GLI3 GLT1D1 LAS1L MDN1 NCOR2 NMNAT2 PFKFB3 SIRT7 TSLP TTC7B ZCCHC14

Column: NIHMS1599204-supplement-1599204_Supp_Tab.xls-Supplementary_Table_16-Unnamed_4
Caption: (MAFG, GLI3, NCOR2), metabolism (PFKFB3, NMNAT2), inflammation (NCOR2, TSLP), and ribosome biogenesis (MDN1, LAS1L) (**Supplementary Table 7**)
Genes (107): AAK1 AASS ACRBP ADCY7 AGTPBP1 AGTRAP AMPD2 ANKS3 AP1B1 ARID5B ATF6B BMF C1orf21 CACNA1A CACNB1 CASP5 CDK17 CHD3 CHLSN CHSY1 CTIF CUX1 CWC25 DAZAP1 DLC1 DQX1 DYNC1I1 EDC3 EPB41L2 EXOC3 GLI3 GNAI2 GOT1 GRIK4 HK1 HLA-DQB1 IL2RB IL34 INPP4A ISCU ITGB4 ITGB5 KIF19 KLC2 KLF11 KLHDC4 LAS1L LMNB2 LRP1 LYPLA2 MAGI1 MARCHF4 MBNL2 MDN1 MEF2D METTL21A MGMT MICALL1 MRM3 NADK NCOR2 NMNAT2 NOTCH1 NSMF OR4F15 PFKFB3 PHAF1 PHRF1 PIBF1 PLCB4 POLR3GL PRPF8 PSMB2 PTPRC QTGAL RAB8B RASA3 RFX8 RGS12 RMDN1 RORC SBF1 SETD2 SFRP5 SKIC3 SLC6A6 SRRT STARD9 STXBP4 SYNM TBC1D24 TECPR1 TFF1 TGFB2 TGFBR2 TLNRD1 TM9SF2 TNRC6C TPST1 TRAF3IP3 TSLP TTC7B TUFT1 TXNIP WDPCP ZCCHC14 ZNF608
